Paper: PMC12689976
Source: Rummagene, which extracts columns of genes from supplementary tables. Genes are given as human symbols even where the study used another organism, and not in the table's order.

Column: DataSheet1.pdf-1-Enzyme
Genes (13): CYP1A2, CYP2C9, CYP2D6, CYP2E1, CYP3A5, CYP3A7, CYP2C19, CYP3A4, CYP2A6, CYP4F2, CYP2J2, CYP2C8, CYP2B6

Column: DataSheet1.pdf-4-Unnamed_0
Genes (12): CYP3A5, CYP2E1, CYP4F2, CYP1A2, CYP2C8, CYP3A7, CYP2A6, CYP3A4, CYP2C19, CYP2D6, CYP2J2, CYP2C9
